Paper: PMC5937180
Gene lists read by software from the paper's tables and supplementary files (Rummagene). Names were converted to human gene symbols, whatever the organism studied; row order is not kept.

Column: 51TableS2.xlsx-SupplementaryTable2-REPORTED_GENE_S
Caption: Click here for additional data file
Genes (14): KCNIP1 ERC2 PTPRD SLC24A4 CAMK2B PRKAR2B ST6GALNAC3 GABRG3 SORCS2 OCA2 DMAC1 SAXO1 ST6GALNAC5 CPSF2

Column: 51TableS2.xlsx-SupplementaryTable2-MAPPED_GENE
Caption: Click here for additional data file
Genes (11): PTPRD PRKAR2B KCNIP1 SORCS2 HIPK3 CAMK2B SAXO1 ERC2 GABRG3 ST6GALNAC3 SLC24A4

Column: 51TableS1.xlsx-P_1e-6-SYMBOL; 51TableS1.xlsx-P_1e-6-Gene
Caption: Click here for additional data file
Genes (16): ST6GALNAC6 EFHB HIPK3 CAMK2B ERC2 ST6GALNAC3 SAXO1 SLC6A9 GABRG3 SLC24A4 PRKAR2B FAT1 PRKAR1B KCNIP1 PTPRD SORCS2
